Paper: PMC5765636
Gene lists read by software from the paper's tables and supplementary files (Rummagene). Names were converted to human gene symbols, whatever the organism studied; row order is not kept.

Column: 12885_2017_Article_3967.nxml--Dose_Intensity_Rates_DSI_in_percentage
Caption: intensity of 100% (IQR 50–100) for cisplatin and 100% (IQR 75–100) for gemcitabine (Table **3**)  Relative dose intensity (RDI) for the two treatment regimensGEMCyclesC1C2C3C4C5C6C7C8
Genes (5): C2, C3, C4A, C5, C6

Column: 12885_2017_Article_3967.nxml--Unnamed_3
Caption: intensity of 100% (IQR 50–100) for cisplatin and 100% (IQR 75–100) for gemcitabine (Table **3**)  Relative dose intensity (RDI) for the two treatment regimensGEMCyclesC1C2C3C4C5C6C7C8
Genes (7): C2, C3, C4A, C5, C6, C7, GEM
